Paper: PMC11141552 (part 2 of 2)
Source: Rummagene, which extracts columns of genes from supplementary tables. Genes are given as human symbols even where the study used another organism, and not in the table's order.

Column: peerj-12-17417-s007.csv--Gene_ID
Genes (489): A4GALT, ABCA1, ABTB1, ACOT11, ACTA2, ACTC1, ACVRL1, ADA2, ADAM19, ADAM23, ADAM33, ADAMTS10, ADAMTS15, ADAMTSL3, ADCY2, ADGRA2, ADGRG2, ADH1B, ADRA2C, AFAP1, AGR2, AGT, AKAP12, AKR1B10, AKR1E2, ALDH3A1, ALPL, AMIGO1, ANK1, ANK3, ANKRD33B, ANKRD65, ANO1, ANOS1, AOC2, AOPEP, APBA2, APBB1IP, APLP1, APOD, APOE, APOL3, AR, ARHGAP24, ARID5A, ARL4C, ARSI, ASB13, ASNS, ASS1, ATF5, ATP1A3, AZIN2, B4GALNT3, B4GALNT4, BASP1, BCAM, BCL2L11, BCL7A, BDNF, BEX2, BLOC1S2, BMP2, BMP4, BMP6, BST2, BUB1, C11orf96, C17orf58, C1QTNF5, CA2, CACFD1, CACHD1, CACNA1A, CADM1, CAMK2N1, CARD6, CCDC158, CCDC85A, CCN5, CD24, CD4, CDC45, CDKN1C, CEMIP, CES1, CHAC1, CHI3L2, CHN1, CHRDL1, CKB, CLEC11A, CLIC6, CLMN, CNN1, CNTNAP3B, COL11A1, COL11A2, COL14A1, COL15A1, COL18A1, COL4A1, COL4A2, COL5A3, COL8A1, COL9A2, COL9A3, COLEC12, COMP, CPE, CPZ, CRISPLD2, CRTAC1, CSF1, CST6, CUL4B, CX3CL1, CXCL1, CXCL12, CYGB, CYTL1, DEPP1, DGKI, DMKN, DNER, DPF1, DPP4, DRC11, DSG2, DSP, DUSP10, DUSP15, EBF3, ECRG4, EDNRA, EFHB, EFNB2, EFNB3, ELAPOR2, ELMO1, EMILIN2, EN1, ENPP1, EPHX2, ERAP2, EREG, ESM1, ESPNL, EYA2, F2R, F3, FAM124A, FAM131B, FAM13C, FAM86B1, FAT3, FBLIM1, FBLN1, FBLN7, FBXO2, FBXO27, FCGR2A, FGF1, FGF13, FGF5, FGF7, FGFBP2, FGFR3, FHL3, FKBP5, FLRT2, FNDC1, FOXD2, FOXQ1, FRZB, FSD1, FXYD6, FZD1, FZD2, GAS1, GAS7, GATA6, GBP2, GBP3, GDF6, GEM, GGH, GGT5, GLDN, GOLGA8B, GP1BA, GPAT2, GPC6, GPM6B, GPR161, GPR68, GPX3, GREM2, GUCY1A1, GUCY1B1, GYPE, HAPLN1, HAS2, HES4, HLX, HMCN1, HPD, HRCT1, HTATIP2, HYAL1, HYDIN, ICA1, ICAM2, IFI16, IFI27, IGF2BP1, IGFBP1, IGFBP7, IHO1, IL13RA2, IL34, IL3RA, IRAG1, ISM1, ITGA4, ITIH5, ITPKB, JAG1, JCAD, JUP, KBTBD8, KCNB1, KCNC4, KCNK2, KCNQ3, KCNQ5, KCTD12, KIAA1217, KITLG, KLHL5, KRT14, KRT16, KRTAP2-3, LAMB1, LBH, LDLRAD4, LGALS3BP, LGR5, LMOD1, LMX1B, LOC102724560, LOXL3, LRIG3, LRRC15, LRRC32, LSAMP, LUM, LURAP1L, LY6K, MAFB, MAGED2, MAOB, MAP9, MAPK10, MARCKS, MARCKSL1, MASP1, MCOLN2, MDFI, MECOM, MEDAG, METTL27, MFAP2, MFAP3L, MILR1, MKX, MLPH, MME, MPP2, MRAP2, MRTFB, MSC, MTSS1, MYOCD, MYPN, NATD1, NEBL, NEK10, NFATC2, NHSL3, NID1, NKAPL, NOMO3, NOTCH1, NOTCH3, NPIPA9, NPR3, NPTX1, NPTXR, NREP, NTM, NTRK2, OLFM2, OLFML2A, OLFML2B, P2RX7, P3H2, PALMD, PCBP3, PCDH18, PCOLCE2, PCSK7, PCSK9, PDE3A, PDE7B, PDGFC, PDGFRB, PDPN, PEAR1, PEG3, PID1, PITPNC1, PITPNM3, PKP1, PLA2G2A, PLA2G4C, PLEKHA5, PLPP1, PLPPR4, PLXDC2, PLXNB1, PMAIP1, PNP, PODN, PODXL, POSTN, PPARG, PPFIA2, PPM1L, PRG4, PRIMA1, PSAT1, PTCH2, PTER, PTGDS, PTGFRN, PTGIS, PTGS2, PTPN6, PTPRD, QPCT, RABGAP1, RADIL, RAI2, RALGPS2, RAMP1, RASGEF1A, RASL11A, RBP4, RCAN1, RCAN2, REM1, RETREG1, RFTN1, RGS14, RGS16, RGS22, RGS4, RGS5, RHOJ, RIPK4, RNF152, RNF212, ROBO3, RPP25, RPS26, RSPO3, RTN4RL1, S100A1, S100B, S1PR3, SCG2, SCIN, SCRG1, SCUBE1, SDC2, SDK2, SEC14L6, SEMA3A, SEMA3C, SEMA5A, SEPTIN4, SERINC2, SERPINA1, SERPINA3, SERPINA5, SERPINE2, SERPINI1, SESN3, SFN, SGCA, SGIP1, SH2D4A, SH2D5, SHANK2, SHISAL1, SHROOM3, SIPA1L1, SIRAL2, SLC12A6, SLC29A1, SLC2A9, SLC35F2, SLC39A14, SLC4A3, SLC5A3, SLIT2, SLIT3, SLPI, SMAD3, SMN2, SNED1, SNORC, SORBS2, SORT1, SOX4, SOX9, SPATC1L, SPDYE16, SPRY4, SPX, SRGN, SSX2IP, STC1, STK26, STMN3, STX3, STXBP2, SUSD2, SYBU, SYNPO2, SYT7, TAFA5, TAGLN, TBX4, TEAD2, TFPI, TFPI2, THEMIS2, THSD4, TIMP3, TIMP4, TINAGL1, TIPARP, TLR4, TMEM119, TMEM200A, TMSB15C, TNC, TNFAIP6, TNFRSF10A, TNFRSF12A, TNFRSF1B, TNNC1, TOX, TP53I11, TPPP3, TRAF5, TRPA1, TUBB2A, UAP1, UAP1L1, UCN, ULBP1, ULBP3, USP2, VLDLR, VMO1, VWA5A, WFDC1, WNT5A, WWP2, YPEL3, ZCCHC24, ZFHX4, ZFTA, ZNF385B, ZNF385D, ZSCAN31

Column: peerj-12-17417-s007.csv--genesymbol
Genes (485): A4GALT, ABCA1, ABTB1, ACOT11, ACTA2, ACTC1, ACVRL1, ADA2, ADAM19, ADAM23, ADAM33, ADAMTS10, ADAMTS15, ADAMTSL3, ADCY2, ADGRA2, ADGRG2, ADH1B, ADRA2C, AFAP1, AGR2, AGT, AKAP12, AKR1B10, AKR1E2, ALDH3A1, ALPL, AMIGO1, ANK1, ANK3, ANKRD33B, ANKRD65, ANO1, ANOS1, AOC2, AOPEP, APBA2, APBB1IP, APLP1, APOD, APOE, APOL3, AR, ARHGAP24, ARID5A, ARL4C, ARSI, ASB13, ASNS, ASS1, ATF5, ATP1A3, AZIN2, B4GALNT3, B4GALNT4, BASP1, BCAM, BCL2L11, BCL7A, BDNF, BEX2, BLOC1S2, BMP2, BMP4, BMP6, BST2, BUB1, C11orf96, C17orf58, C1QTNF5, CA2, CACFD1, CACHD1, CACNA1A, CADM1, CAMK2N1, CARD6, CCDC158, CCDC85A, CCN5, CD24, CD4, CDC45, CDKN1C, CEMIP, CES1, CHAC1, CHI3L2, CHN1, CHRDL1, CKB, CLEC11A, CLIC6, CLMN, CNN1, CNTNAP3B, COL11A1, COL11A2, COL14A1, COL15A1, COL18A1, COL4A1, COL4A2, COL5A3, COL8A1, COL9A2, COL9A3, COLEC12, COMP, CPE, CPZ, CRISPLD2, CRTAC1, CSF1, CST6, CUL4B, CX3CL1, CXCL1, CXCL12, CYGB, CYTL1, DEPP1, DGKI, DMKN, DNER, DPF1, DPP4, DRC11, DSG2, DSP, DUSP10, DUSP15, EBF3, ECRG4, EDNRA, EFHB, EFNB2, EFNB3, ELAPOR2, ELMO1, EMILIN2, EN1, ENPP1, EPHX2, ERAP2, EREG, ESM1, ESPNL, EYA2, F2R, F3, FAM124A, FAM131B, FAM13C, FAM86B1, FAT3, FBLIM1, FBLN1, FBLN7, FBXO2, FBXO27, FCGR2A, FGF1, FGF13, FGF5, FGF7, FGFBP2, FGFR3, FHL3, FKBP5, FLRT2, FNDC1, FOXD2, FOXQ1, FRZB, FSD1, FXYD6, FZD1, FZD2, GAS1, GAS7, GATA6, GBP2, GBP3, GDF6, GEM, GGH, GGT5, GLDN, GOLGA8B, GP1BA, GPAT2, GPC6, GPM6B, GPR161, GPR68, GPX3, GREM2, GUCY1A1, GUCY1B1, GYPE, HAPLN1, HAS2, HES4, HLX, HMCN1, HPD, HRCT1, HTATIP2, HYAL1, HYDIN, ICA1, ICAM2, IFI16, IFI27, IGF2BP1, IGFBP1, IGFBP7, IHO1, IL13RA2, IL34, IL3RA, IRAG1, ISM1, ITGA4, ITIH5, ITPKB, JAG1, JCAD, JUP, KBTBD8, KCNB1, KCNC4, KCNK2, KCNQ3, KCNQ5, KCTD12, KIAA1217, KITLG, KLHL5, KRT14, KRT16, KRTAP2-3, LAMB1, LBH, LDLRAD4, LGALS3BP, LGR5, LMOD1, LMX1B, LOXL3, LRIG3, LRRC15, LRRC32, LSAMP, LUM, LURAP1L, LY6K, MAFB, MAGED2, MAOB, MAP9, MAPK10, MARCKS, MARCKSL1, MASP1, MCOLN2, MDFI, MECOM, MEDAG, METTL27, MFAP2, MFAP3L, MILR1, MKX, MLPH, MME, MPP2, MRAP2, MRTFB, MSC, MTSS1, MYOCD, MYPN, NATD1, NEBL, NEK10, NFATC2, NHSL3, NID1, NKAPL, NOMO3, NOTCH1, NOTCH3, NPR3, NPTX1, NPTXR, NREP, NTM, NTRK2, OLFM2, OLFML2A, OLFML2B, P2RX7, P3H2, PALMD, PCBP3, PCDH18, PCOLCE2, PCSK7, PCSK9, PDE3A, PDE7B, PDGFC, PDGFRB, PDPN, PEAR1, PEG3, PID1, PITPNC1, PITPNM3, PKP1, PLA2G2A, PLA2G4C, PLEKHA5, PLPP1, PLPPR4, PLXDC2, PLXNB1, PMAIP1, PNP, PODN, PODXL, POSTN, PPARG, PPFIA2, PPM1L, PRG4, PRIMA1, PSAT1, PTCH2, PTER, PTGDS, PTGFRN, PTGIS, PTGS2, PTPN6, PTPRD, QPCT, RABGAP1, RADIL, RAI2, RALGPS2, RAMP1, RASGEF1A, RASL11A, RBP4, RCAN1, RCAN2, REM1, RETREG1, RFTN1, RGS14, RGS16, RGS22, RGS4, RGS5, RHOJ, RIPK4, RNF152, RNF212, ROBO3, RPP25, RPS26, RSPO3, RTN4RL1, S100A1, S100B, S1PR3, SCG2, SCIN, SCRG1, SCUBE1, SDC2, SDK2, SEC14L6, SEMA3A, SEMA3C, SEMA5A, SERINC2, SERPINA1, SERPINA3, SERPINA5, SERPINE2, SERPINI1, SESN3, SFN, SGCA, SGIP1, SH2D4A, SH2D5, SHANK2, SHISAL1, SHROOM3, SIPA1L1, SIRAL2, SLC12A6, SLC29A1, SLC2A9, SLC35F2, SLC39A14, SLC4A3, SLC5A3, SLIT2, SLIT3, SLPI, SMAD3, SMN2, SNED1, SNORC, SORBS2, SORT1, SOX4, SOX9, SPATC1L, SPDYE16, SPRY4, SPX, SRGN, SSX2IP, STC1, STK26, STMN3, STX3, STXBP2, SUSD2, SYBU, SYNPO2, SYT7, TAFA5, TAGLN, TBX4, TEAD2, TFPI, TFPI2, THEMIS2, THSD4, TIMP3, TIMP4, TINAGL1, TIPARP, TLR4, TMEM119, TMEM200A, TNC, TNFAIP6, TNFRSF10A, TNFRSF12A, TNFRSF1B, TNNC1, TOX, TP53I11, TPPP3, TRAF5, TRPA1, TUBB2A, UAP1, UAP1L1, UCN, ULBP1, ULBP3, USP2, VLDLR, VMO1, VWA5A, WFDC1, WNT5A, WWP2, YPEL3, ZCCHC24, ZFHX4, ZFTA, ZNF385B, ZNF385D, ZSCAN31

Column: peerj-12-17417-s008.csv--genesymbol
Genes (1252): A4GNT, ABCA1, ABCB1, ABCG5, ABLIM1, ABLIM3, ABRACL, ABTB1, ACADL, ACP3, ACSS1, ADAM12, ADAMTS14, ADAMTS2, ADAMTS5, ADAMTS7, ADAMTSL5, ADCK1, ADCY7, ADCYAP1R1, ADGRA2, ADGRD1, ADGRG7, ADGRL1, ADIG, ADM, ADM2, ADSS1, ADTRP, AEBP1, AGPS, AKAP12, AKNA, AKR1C2, ALDH1A2, ALDH1B1, ALDH1L1, ALOX5, ALPL, AMTN, ANGPTL1, ANGPTL2, ANGPTL4, ANK3, ANKH, ANKRD37, ANKRD50, ANKRD7, ANKZF1, ANLN, ANOS1, ANPEP, ANTXR1, AOC2, AOC3, APBB1IP, APOBEC3B, APOBEC3H, APOD, APOF, APOL3, AQP1, AQP10, ARC, ARHGAP11B, ARHGAP18, ARHGAP44, ARHGAP9, ARHGDIB, ARHGEF16, ARHGEF2, ARHGEF37, ARHGEF5, ARID3A, ARID5A, ARL4C, ARPC5, ARSB, ARSI, ASB12, ASIC4, ASNS, ASPHD1, ASPM, ASPN, ASTL, ATF3, ATOH8, ATP8A1, ATRNL1, AUNIP, AURKA, AURKB, AVIL, AVPI1, AVPR1A, BAALC, BAG3, BASP1, BCKDHA, BCL3, BCL6, BCL7A, BCOR, BCR, BEX2, BEX5, BHLHE40, BHLHE41, BICD2, BICDL2, BIRC5, BLID, BMAL1, BMAL2, BMP1, BMPR1B, BNIP3, BPNT2, BRS3, BTG2, BTG3, BUB1, BUB1B, C10orf105, C11orf71, C12orf60, C14orf119, C16orf54, C17orf100, C17orf78, C1QA, C1QB, C1QC, C1QL1, C1QTNF1, C1QTNF2, C1QTNF7, C1R, C1orf226, C2, C20orf203, C2CD4B, C3orf52, C3orf80, C9, C9orf43, CACNA1A, CACNA1H, CADM1, CAMK2A, CAMK2N2, CARD6, CASZ1, CATIP, CBX8, CCDC112, CCDC54, CCDC80, CCL3, CCL4, CCN1, CCN2, CCN4, CCNA2, CCND1, CCNF, CCNG2, CCNJ, CCNL1, CCR1, CD109, CD163, CD276, CD300C, CD37, CD55, CD70, CD79B, CD80, CD84, CDC42BPG, CDC42EP4, CDH10, CDH11, CDH2, CDK1, CDK2AP2, CDK5, CDK6, CDKN1A, CDKN1B, CDKN2B, CDYL2, CEBPB, CEBPD, CEBPG, CELF2, CENPE, CENPF, CENPK, CENPW, CEP95, CERK, CERKL, CFAP90, CFAP96, CFI, CHAC1, CHD5, CHI3L2, CHPF2, CHRNE, CHST13, CHST6, CHSY3, CIART, CIMAP1A, CIMAP1B, CIMAP1C, CIMIP2A, CIMIP5, CISH, CIT, CITED2, CKAP2L, CLDN5, CLDN7, CLEC11A, CLEC3B, CLEC7A, CLK3, CLP1, CMTM6, CMTR2, COL11A1, COL15A1, COL1A1, COL1A2, COL2A1, COL3A1, COL5A1, COL5A2, COL6A1, COL6A3, COL6A6, COL8A1, COL8A2, COL9A1, COXFA4L3, CPNE2, CPZ, CRABP2, CRHR2, CRLF1, CRTAC1, CSF1R, CSN1S1, CSRNP1, CSRNP3, CTH, CTHRC1, CTIF, CTSC, CTSK, CTSO, CXCR3, CXXC4, CYB5A, CYBB, CYP17A1, CYP1A1, CYP26B1, CYP2W1, CYP4B1, CYP4F11, CYP4F22, CYP8B1, CYTH4, CYTIP, CYTL1, DAPK2, DCST2, DCXR, DDIT3, DDIT4, DEF6, DEPDC1, DEPDC1B, DEPP1, DHRS13, DHRS3, DIAPH3, DIO2, DIRAS1, DIRAS3, DKK3, DLGAP1, DLGAP2, DLK2, DLL4, DMBT1, DNAI7, DNAJB9, DNAJC12, DNASE1L3, DNER, DOCK10, DOCK2, DOK3, DOLK, DPP4, DPT, DPY19L2, DRC1, DRC5, DSEL, DUSP1, DUSP2, DUSP8, DYSF, ECM1, ECM2, ECT2, EDEM3, EEPD1, EFEMP1, EFNA1, EFNA3, EFNB3, EGLN3, EGR1, EGR3, EHD1, EHD3, EID2B, ELAVL3, ELF3, ELL, ELL2, ELN, EMC9, EML1, ENAH, ENC1, ENO2, ENO4, ENOX1, ENPP6, ENTPD7, EPB41L4B, EPDR1, ERBB3, ERICH1, ERICH4, ERMN, ERRFI1, ESR2, ETS2, EVA1A, EVA1C, EVI2A, EXOC3L1, EXPH5, EXTL2, F13A1, F2RL3, F5, FAABTP, FABP2, FAM111B, FAM133A, FAM163A, FAM169A, FAM171A1, FAM174B, FAM186A, FAM222A, FAM43A, FAP, FAT3, FAT4, FAXDC2, FBLN1, FBLN5, FBXO31, FBXO45, FCGR3A, FGF9, FGL2, FHDC1, FHIP1A, FIBIN, FLRT2, FMNL1, FN3K, FNDC1, FNDC10, FOS, FOSB, FOSL1, FOSL2, FOXC2, FOXD2, FOXD4L1, FOXG1, FOXI2, FOXJ1, FPR3, FRK, FRMD7, FSD2, FST, FSTL1, FUT3, FUT4, FUT5, FZD1, FZD10, FZD5, FZD8, FZD9, G0S2, GAB2, GABRA4, GADD45A, GADD45B, GAL3ST4, GALNT1, GALNT7, GALNT9, GALR2, GAP43, GARIN4, GAS1, GASK1B, GBP2, GCKR, GDE1, GDF6, GDNF, GEN1, GFRA2, GGTA1, GINS1, GINS3, GJA1, GJB2, GLI3, GLRB, GMFG, GMPR, GNA15, GNAT1, GOLM1, GPC4, GPER1, GPHA2, GPM6A, GPR146, GPR153, GPR161, GPR171, GPR176, GPR3, GPR68, GPRC5A, GPRC5B, GPT2, GPX3, GPX7, GPX8, GRIA2, GRIN2A, GRIN2D, GRM6, GRPEL1, GSE1, GTF2E1, GTF2IRD1, GUCY2C, GYS1, H1-10, H1-3, H3-3B, H3C2, H3C7, HAPLN1, HAPLN2, HAVCR1, HBA2, HBB, HBZ, HCLS1, HDHD5, HEATR9, HEG1, HERC5, HERPUD1, HES1, HGH1, HILPDA, HIP1R, HJURP, HK2, HLA-B, HLA-DMB, HLA-DRA, HLA-DRB1, HLA-F, HMGA2, HMGB2, HMGCR, HOMER2, HOXA11, HOXA13, HOXA3, HOXD1, HPGDS, HPN, HRCT1, HSD11B2, HSD17B13, HSD17B3, HSPA8, HTRA1, HTRA3, HUNK, ICAM1, ICMT, IER2, IER3, IER5, IFNA1, IFNA5, IFNE, IFRD1, IFT122, IGFBP1, IGFBP3, IGFL2, IGSF9, IL11, IL17REL, IL20RA, IL21R, IL27RA, IL31RA, IL6R, ING1, INHA, INMT, INPP5J, INSC, IQCN, IRF1, IRF4, IRS2, ISM1, ITGAM, ITGB1, ITGB2, ITGB5, ITGB8, ITPKC, ITPRID1, ITPRIP, JAK3, JMJD6, JPH1, JUN, JUNB, JUND, JUP, KBTBD11, KBTBD12, KCNC1, KCND3, KCNG3, KCNJ15, KCNJ2, KCNJ6, KCNJ9, KCNK16, KCNK17, KCNK5, KCNK7, KCNN4, KCNQ5, KCNS3, KDM6B, KHDRBS3, KIF17, KIF18B, KIF20A, KIF21B, KIF23, KIF4A, KIF4B, KIF5A, KIF5C, KIT, KLF10, KLF11, KLF15, KLF2, KLF4, KLF5, KLF9, KLHL4, KLRB1, KNL1, KPNA7, KRABD3, KRT18, KYNU, L3MBTL4, LAMB1, LAMC3, LARGE2, LAYN, LCLAT1, LCTL, LDHAL6A, LDHD, LGI2, LHFPL2, LHFPL7, LIF, LILRB4, LILRB5, LINGO3, LINGO4, LIPA, LLGL2, LMNTD2, LMTK1, LNX1, LONRF3, LOXL1, LRATD2, LRCH2, LRIT3, LRP1B, LRRC15, LRRC17, LRRC66, LRRC8B, LRRC8C, LRRC8E, LRRC9, LRRN2, LTBP1, LUM, LY6D, MAB21L2, MAB21L3, MACIR, MAFB, MAFF, MAGEE2, MAMDC2, MAP1A, MAP1B, MAP9, MAPK15, MARCKS, MARCO, MATK, MATN1, MATN3, MED16, MEI1, MELK, MEOX1, METRN, METTL21A, MEX3D, MICAL2, MICALL2, MIDEAS, MIDN, MIMS1, MINPP1, MIP, MKI67, MKNK2, MLIP, MLXIP, MMD, MME, MMP11, MMP13, MMP19, MMP2, MMP23B, MMP9, MNDA, MNMIP1, MPP2, MPZL3, MRC2, MS4A6A, MSC, MSR1, MTFP1, MUC20, MXI1, MXRA5, MYBL2, MYC, MYL11, MYLIP, MYO15A, MYO1B, MYO1H, MYO3A, MYO7A, MYOC, MYZAP, N4BP2L1, NANOG, NAT1, NAT2, NCAM1, NCAPG, NCF2, NCKAP1L, NDRG1, NECAB3, NECTIN4, NEFH, NEIL3, NELL1, NEXMIF, NFIL3, NGF, NHSL3, NID2, NINJ1, NIP7, NKAIN4, NLN, NOD2, NOTCH3, NOTCH4, NOVA1, NPAS2, NPR3, NPTX2, NR1D1, NR4A1, NR4A2, NR4A3, NRARP, NRCAM, NRG2, NRK, NRP1, NRP2, NT5E, NUF2, NUSAP1, NUTM2A, NXN, NXT1, NYAP1, ODAD4, OGN, OLFM2, OLFML2B, OLFML3, OMD, OPRK1, OPTC, OR13D1, OR1J2, OR2H2, OR5B12, ORAI3, OSBPL3, OSER1, OSR2, OSTC, OTUB2, OTUD1, OVOL1, OVOL2, P2RY6, P3H4, P4HA3, PAIP2B, PAK3, PALD1, PANK1, PANX2, PAPPA2, PAQR4, PARM1, PARP15, PARS2, PBK, PCDH12, PCDH17, PCDH18, PCK1, PCLAF, PCOLCE, PCP4L1, PCSK9, PCYOX1L, PDE2A, PDE3A, PDE6G, PDGFC, PDK1, PDLIM1, PDLIM4, PDLIM7, PEAK3, PEG10, PELO, PENK, PER1, PFKFB3, PFKFB4, PGF, PHACTR3, PHLDB3, PIEZO2, PIGA, PIM1, PIM2, PIM3, PITPNM3, PITX1, PKLR, PKP3, PLAAT3, PLAU, PLD1, PLD6, PLEK2, PLEKHG1, PLEKHG2, PLEKHS1, PLIN5, PLK2, PLK3, PLPPR3, PLXDC1, PLXNA2, PMS2, PNCK, PNMA8A, PNOC, PNPLA7, PNRC1, POGLUT2, POLQ, POSTN, POU2F3, PPARG, PPDPFL, PPFIA4, PPIC, PPM1J, PPP1R14C, PPP1R15A, PPP1R27, PRADC1, PRDM16, PREX2, PRH2, PRKAG2, PRKCG, PRKD2, PRMT2IP, PROK2, PROS1, PROSER2, PROX1, PROZ, PRSS23, PRXL2B, PTGER3, PTGES, PTK6, PTPN22, PTPRD, PTPRK, PTPRU, PWWP3B, PXT1, PXYLP1, R3HDML, RAB17, RAB20, RAB23, RAB31, RAB37, RAB38, RAB3IL1, RAB44, RAC2, RAET1E, RAG1, RALGDS, RAMP1, RAMP3, RAPGEFL1, RAPSN, RARA, RARRES1, RASD1, RASSF5, RASSF7, RBM20, RBM24, RBP4, RBPMS2, RCAN1, REEP1, RELA, RELT, REM2, REP15, RFX8, RGS16, RGS2, RGS4, RGS6, RHOB, RIPK3, RNASE1, RND1, RNF113A, RNF157, RNF39, ROR1, RORC, RP2, RPS27, RRAGD, RRH, RRM2, RS1, RSPO2, RTL3, RTN1, RUNDC3A, RUNDC3B, S100A4, S100A8, S1PR2, S1PR3, SACK1D, SACK1G, SACK1H, SAMD12, SAMD13, SAMD14, SAMD9, SAP30, SBSPON, SCML1, SCN4A, SCN8A, SCNN1A, SCRG1, SDC4, SEMA3C, SEMA5A, SERPINA5, SERPINE2, SERPINF1, SERTAD1, SERTAD4, SESN2, SEZ6L2, SFMBT2, SFRP4, SGCB, SGCD, SGK1, SGSM1, SH2B2, SH3BP5L, SH3GL3, SH3KBP1, SH3RF2, SHC4, SHISA3, SHISA7, SHISAL1, SIK1, SKA3, SKAP1, SKP2, SLA, SLAIN1, SLC16A10, SLC16A9, SLC24A4, SLC25A20, SLC2A1, SLC2A12, SLC2A3, SLC2A4, SLC35B4, SLC35G5, SLC36A1, SLC37A2, SLC38A3, SLC38A5, SLC38A7, SLC39A3, SLC3A2, SLC40A1, SLC43A2, SLC44A5, SLC46A3, SLC47A1, SLC5A10, SLC6A16, SLC6A8, SLC7A5, SLC8A1, SLC8A3, SLC9C1, SLCO2A1, SLCO2B1, SLFN12, SMCO2, SMIM13, SMIM3, SMOC1, SMOC2, SMOX, SNAPC1, SNX10, SORL1, SOX10, SOX11, SOX13, SOX9, SPARC, SPATA31F1, SPC25, SPMIP3, SPOCK1, SPRING1, SPRY1, SPRY4, SPSB2, SPSB4, SPTLC3, SPTSSB, SRCIN1, SSX2IP, ST3GAL5, ST6GAL2, ST6GALNAC5, STAB1, STAC2, STARD6, STC1, STC2, STEAP1, STK32B, STMN3, STMP1, STON1-GTF2A1L, STPG3, STRA6, STRC, STX11, SUCNR1, SULF1, SYCE2, SYCP2L, SYNDIG1, SYT11, SYT13, SYTL1, TAFA4, TAGLN2, TAMALIN, TAS1R1, TAS2R10, TAS2R50, TAS2R9, TBC1D9, TBPL2, TBX21, TBX3, TBX4, TBX5, TBXA2R, TBXAS1, TC2N, TCEAL6, TCP11, TENM3, TENT5A, TEX44, TF, TFAP4, TFCP2L1, TFDP1, TGFBI, THBS2, THBS3, THEMIS2, THRA, THSD4, THY1, TIAM1, TICAM1, TINAGL1, TIPARP, TIPE2, TLE2, TLE3, TLE6, TLL1, TM4SF20, TMC3, TMED6, TMEM107, TMEM119, TMEM132B, TMEM151A, TMEM158, TMEM169, TMEM184A, TMEM198, TMEM59L, TMEM8B, TMPRSS13, TMSB4X, TNC, TNFAIP6, TNFRSF1B, TNFSF11, TNFSF15, TNK1, TNNC2, TNNI2, TNR, TOB1, TOP2A, TP53AIP1, TPPP3, TPX2, TRAK2, TRAM1L1, TREM1, TREM2, TRHR, TRIB1, TRIM31, TRPA1, TRPV2, TSACC, TSKU, TSLP, TSPAN11, TSPAN15, TSPAN2, TSPAN33, TSPYL2, TTC21A, TTC32, TTC9, TTK, TTLL9, TUBA1A, TUBA8, TUBB1, TUBB3, TUBB4B, TWIST1, TXNIP, TXNRD3, TYMP, TYRO3, TYROBP, UBALD2, UBC, UBTD1, UCHL1, UCP2, UHRF1, ULK1, UPK3B, UPP1, USP2, VANGL1, VAT1L, VEGFA, VEGFC, VENTX, VEPH1, VGLL3, VIPR1, VIPR2, VIT, VLDLR, VPS37B, VPS37D, VSIG4, VSNL1, VSTM5, VSX2, VWA2, VWA5B2, VWC2, WDR5B, WDR86, WEE1, WIPF3, WNT5A, WNT7B, WWP2, ZAN, ZBTB39, ZC3H12A, ZFAND5, ZFP3, ZFP36, ZFP69, ZKSCAN4, ZMAT3, ZNF185, ZNF331, ZNF395, ZNF442, ZNF474, ZNF547, ZNF556, ZNF681, ZNF703, ZNF749, ZNF80, ZNF81, ZNF93, ZNG1B, ZNG1F, ZSCAN16, ZSWIM3, ZWINT
